Gene lists read by software from the paper's tables and supplementary files (Rummagene). Names were converted to human gene symbols, whatever the organism studied; row order is not kept.

Genes (7): PI4K2A, TNNI3K, ADK, RNASET2, TIE1, HSD17B7, P2RX7
Column: 41598_2024_Article_77401.nxml-Table_1-probeID

Genes (8): PSMB5, GPR161, SIDT2, HMGCS1, SLC2A5, RNASET2, TRIM26, MFSD6
Column: 41598_2024_Article_77401.nxml-Table_2-Gene

Genes (12): TRIM26, PI4K2A, RNASET2, MFSD6, PSMB5, CCNH, GPR161, KCNB1, SLC2A5, HMGCS1, SIDT2, PTPRG
Column: 41598_2024_Article_77401.nxml-Table_2-probeID

Genes (15): SIDT2, MAN2B1, MFSD6, MAP4K4, RNASET2, HSD17B7, P2RX7, SLC2A5, SLC5A6, TNNI3K, TRIM26, CDC42BPA, PSMB5, KLHL7, FUCA1
Column: 41598_2024_77401_MOESM2_ESM.xlsx-S4-Supplementary_Table_4_SMR_and_HEIDI_test_results_of_tissues_from_GTEx; 41598_2024_77401_MOESM2_ESM.xlsx-S4-Unnamed_1

Paper: PMC11519603
